Source: Rummagene, which extracts columns of genes from supplementary tables. Genes are given as human symbols even where the study used another organism, and not in the table's order.

Genes (6): AKT1, ALB, CASP3, EGFR, HSP90AA1, MAPK1
Column: medi-102-e35029.nxml--Genes
Caption: PPI network (Fig. 3B) was established to expound on the relationships among the 64 COVID-**1**  Degree values of crucial target proteinsALBAKT1CASP3EGFRHSP90AA1MAPK1

Genes (64): ABCC1, ABO, ACADM, ADAM17, AHR, AKT1, ALB, ALOX5, ANXA5, AR, AXL, CASP3, CCNA2, CCNB1, CDK1, CSNK2A1, CTSB, DPP4, EGFR, ELANE, F10, F11, F2, FKBP1A, GC, GRB2, GSK3B, HMOX1, HSP90AA1, IL2, ITGAL, JAK2, KAT2B, LCK, LCN2, LGALS3, MAPK1, MAPK14, MAPK8, MAPKAPK2, MDM2, MMP1, MMP12, MMP3, MTHFD1, NOS2, NOS3, PARP1, PIK3CG, PIK3R1, PLG, PPARG, PPIA, PTGS2, REN, RHOA, RNASE3, S100A9, SELP, SERPINA1, STAT1, TREM1, TTR, VDR
Column: medi-102-e35029-s002.docx-0-Gene_names

Paper: PMC10519465
